Paper: PMC9102167
Source: Rummagene, which extracts columns of genes from supplementary tables. Genes are given as human symbols even where the study used another organism, and not in the table's order.

Column: sj-docx-1-mso-10.1177_20552173221086662.docx-2-Cytokine
Caption: sj-docx-1-mso-10.1177_20552173221086662 - Supplemental material for Fecal microbiota transplantation is safe and tolerable in patients with multiple sclerosis: A pilot randomized controlled trial  Click here for additional data file
Genes (14): IFNL2, IL10, IL13, IL15, IL17A, IL17F, IL2, IL22, IL27, IL31, IL4, IL5, IL6, IL9
